Paper: PMC11258338
Gene lists read by software from the paper's tables and supplementary files (Rummagene). Names were converted to human gene symbols, whatever the organism studied; row order is not kept.

Column: 41467_2024_50137_MOESM4_ESM.xlsx-Table_2-Gene
Genes (687): A4GALT, AADAC, ABCD4, ABHD14B, ABHD17C, ABHD6, ACE2, ACOT2, ACSL1, ACSL5, ADCK2, ADK, ADM5, ADORA2B, AHR, AIF1, AK4, ALDOA, ALG2, ALG3, ALG5, AMPD3, ANKRD13C, ANTXR2, ANXA1, AP2M1, APBB1IP, APEX2, APOBR, APOL1, APOL2, APOL3, APOL6, ARF1, ARF6, ARFRP1, ARHGAP15, ARHGAP18, ARHGDIB, ARL6IP5, ARSD, ARSH, ASTN2, ATG14, ATOSA, ATP10A, ATP11A, ATP11B, ATP2A2, ATP6AP2, ATP6V0C, ATP8B1, ATP8B4, ATXN2, ATXN3, B4GALT1, BACE2, BAG3, BCAP31, BCL2A1, BCL3, BDNF, BEGAIN, BHLHE40, BID, BLZF1, BNC1, BRAP, BRCC3, BSPRY, BST1, C17orf75, C1GALT1C1, C1QB, C3, C6orf15, C9orf152, CARD14, CARD16, CASP7, CBLB, CBR1, CBR3, CBY2, CCAR2, CCDC152, CCDC169, CCDC47, CCDC85B, CCNA1, CCR1, CCR3, CCR5, CCRL2, CD180, CD37, CD44, CD58, CD81, CD82, CD86, CD99, CDC42EP3, CDC50B, CDCP1, CDK19, CEACAM1, CENPB, CEP76, CEP95, CHAF1B, CHCHD4, CHMP4B, CHPT1, CHRNB4, CHST9, CIITA, CILK1, CITED4, CLDN19, CLEC18A, CLPSL1, CLPTM1, CLPX, CLSTN1, CMPK1, CNDP2, CNIH1, CNTN5, CNTNAP3, COBLL1, COL9A1, COL9A2, COMT, COMTD1, COQ2, CORO1A, CPB1, CPSF6, CRABP1, CRYBB1, CTSZ, CWH43, CXCL17, CXXC1, CYB561, CYB5A, CYB5R4, CYP24A1, CYP2J2, DAB2, DBF4B, DBI, DCAF12L2, DCUN1D2, DDAH1, DDB2, DDX25, DEXI, DHRS7, DHRSX, DHX40, DKK1, DMC1, DNAJC3, DOC2A, DPF3, DUSP10, DUSP4, DYRK1B, EBP, EDN1, EFNA5, EGF, EGFR, EHD1, EHD2, EIF1AX, EIF4E3, ELAVL3, ELF2, ELL2, ELMO1, ELOVL1, ELP4, EMB, EMC3, EMC7, EMP2, EOLA1, EPAS1, ERGIC2, ETFB, ETS1, ETV7, EVA1C, EVC2, EYA4, FAM110A, FAM174C, FAM81A, FAM89A, FAS, FAT1, FBP1, FBXL12, FCER1G, FCHSD2, FEZ2, FFAR4, FIGN, FIZ1, FJX1, FRYL, FTH1, FUT2, FUT4, GABBR2, GAL3ST3, GALNT18, GAPT, GBP2, GBP3, GBP5, GDF3, GEMIN8, GGA3, GGACT, GIMAP2, GIMAP4, GJB1, GJB2, GLA, GLOD5, GMDS, GNA11, GNA15, GNG7, GNGT1, GNPNAT1, GPR12, GPR141, GPSM3, GRPEL1, GSDMC, GSTM4, GSTZ1, GTPBP2, GUK1, H2AJ, HADH, HAMP, HAP1, HAVCR2, HCCS, HEBP1, HIF3A, HLA-B, HLA-DMA, HLA-DMB, HLA-DPA1, HLA-DPB1, HLA-DQA1, HLA-DRA, HLA-DRB1, HLA-DRB5, HNRNPF, HP, HPRT1, HSD3B7, HSPH1, HTATIP2, HUNK, IDH3G, IDO1, IER5, IFI16, IFITM1, IGFL1, IGSF10, IL12A, IL13RA1, IL15, IL15RA, IL1RAP, IL2RB, ILDR1, INHBE, INPP5D, INTS4, IQGAP1, IRF1, IRF2BP2, ITGB2, ITGB6, ITPRIPL2, IWS1, JHY, KANK1, KAZALD1, KBTBD11, KBTBD8, KDELR2, KDM2B, KIAA0513, KIAA0930, KIAA1671, KLHDC2, KLK6, KLK8, KRT16, KRT6A, KYNU, LACC1, LAIR1, LCN12, LCN2, LDAF1, LDHA, LDLRAD4, LENG9, LEPROT, LHFPL2, LIN28B, LITAF, LMF1, LMF2, LMTK3, LPAR6, LPCAT2, LRG1, LRRC25, LRRC26, LRRC45, LSP1, LST1, LTBP4, LY86, LY96, LYN, LYRM1, LYSMD2, MAGT1, MAN1A1, MAN2A1, MANF, MAP3K5, MAP3K6, MAPK13, MAPKAPK5, MAST4, MATK, MB, MBD2, MEGF11, METTL15, METTL17, METTL18, MFSD1, MGLL, MID2, MIMS2, MLKL, MMD, MMGT1, MNDA, MPP1, MRPL38, MRPS18A, MRRF, MSL3, MSMO1, MSN, MTM1, MTMR7, MTUS1, MVP, MYD88, MYO15A, NAA35, NAP1L4, NDRG1, NEDD4, NIN, NINJ2, NKRF, NKX3-1, NNMT, NOD2, NPEPPS, NR2C2AP, NR3C1, NRCAM, NSDHL, NTN4, NUB1, NUDT18, NUDT19, NUDT8, OGFR, OGFRL1, OMA1, OSCAR, OSMR, OSTF1, P2RY6, P4HB, PAG1, PAPPA2, PCDH7, PCDHB11, PCDHB6, PCED1B, PCGF5, PCTP, PDCL, PDCL2, PDLIM5, PDZD2, PDZD4, PDZK1IP1, PELI3, PEX11B, PEX11G, PGRMC1, PHACTR4, PHKB, PI4K2B, PIGV, PIGX, PIK3R3, PIR, PKIB, PLA2G4F, PLAAT4, PLCL2, PLEKHG4, PLRG1, PLXNB3, PMM1, PNPLA4, PNPO, POLA1, PPARG, PPHLN1, PPIB, PPP1R3D, PRCP, PRKCH, PRKRIP1, PRNP, PRPS2, PRR15, PRSS16, PSMA5, PSMA6, PSMB10, PSMB8, PSMB9, PSTPIP2, PTGER2, PTK2B, PTRH2, PTTG1IP, PYCARD, RAB12, RAB20, RAB27B, RAB3IP, RAB9A, RAC2, RAD54L2, RAMP1, RAP2B, RAPSN, RASL11A, RASSF8, RBM19, RBM47, RCAN1, RCN1, RCOR2, REC8, RER1, RFTN1, RHBDL2, RHOV, RIN1, RIN3, RIT1, RMDN3, RNF113A, RNF141, RNF149, RNF19B, RSU1, RTN2, RTN4RL1, RUNX1, SAA1, SAA2, SAT1, SCD, SCRIB, SCRN3, SECTM1, SELL, SEMA6C, SERTAD1, SFMBT2, SFN, SGMS1, SGPP1, SHROOM1, SHROOM2, SIK3, SIRPA, SKAP2, SLC15A3, SLC16A8, SLC19A3, SLC22A31, SLC24A3, SLC25A1, SLC25A43, SLC25A5, SLC35A2, SLC35F6, SLC37A1, SLC38A5, SLC38A6, SLC39A11, SLC39A5, SLC3A2, SLC40A1, SLC46A2, SLC46A3, SLC5A1, SLC66A3, SLC67A1, SLC6A14, SLCO4A1, SLX9, SMAP2, SMARCA2, SMCO4, SMPDL3A, SNX1, SNX20, SNX8, SPATS2, SPATS2L, SPCS2, SPTSSB, SRPRB, ST6GALNAC5, STAC, STEAP1, STEAP4, STIM1, STK17B, STK32B, STS, STYK1, SUCLG2, SULT2B1, SYAP1, SYNE2, SYNGR2, SYT12, SYT7, TACC1, TADA2A, TAF12, TANK, TAP1, TAP2, TAPT1, TBC1D12, TBC1D13, TBL2, TC2N, TCEAL8, TCTA, TECPR1, TENT5C, TEX264, TFAP2C, TFG, TFPI2, TGFBI, THSD4, TIPE2, TJP1, TLK2, TLR3, TLR5, TLR6, TLR7, TM2D2, TM9SF3, TMBIM6, TMCO1, TMED2, TMEM109, TMEM161A, TMEM187, TMEM200B, TMEM214, TMEM59, TMEM69, TMEM70, TMEM71, TMEM87B, TMEM9B, TMT1B, TMX1, TMX2, TMX4, TNFRSF11A, TNFRSF1A, TNFRSF21, TNFSF13B, TNIK, TNIP3, TP53I11, TPRN, TPST2, TRAM1, TRAPPC2, TREM2, TRIM21, TRIM22, TRIM26, TRIM37, TRIM59, TRMT2B, TRO, TRPM4, TSPAN1, TTC39B, TTC9, TTPA, TUBB2B, TUBD1, TUBGCP5, TYROBP, UBASH3B, UBE2J1, UBE2L3, USP20, USP25, USP27X, USP30, USP4, UTP14A, VAPA, VAV1, VCPKMT, VDAC1, VDR, VIPR1, VMA21, VNN1, VNN2, VTCN1, VTI1A, WDR12, WDR44, WDR45B, WDR73, WNT7B, YBX3, YY2, ZBTB18, ZDHHC24, ZDHHC9, ZFAND3, ZHX1, ZMPSTE24, ZNF10, ZNF212, ZNF576, ZNF664, ZNF711, ZNF875, ZRSR2

Column: 41467_2024_50137_MOESM4_ESM.xlsx-Table_3-Gene
Genes (547): AAAS, ACOT1, ACOT11, ACSL5, ADAM19, ADAM21, ADAP2, ADCK2, ADM5, ADRB2, AEN, AGBL5, AGPAT4, AIF1, AKAP8L, ALG2, ANKLE1, ANKRD22, ANKRD45, ANKRD7, APBB1IP, APMAP, APOL6, ARF6, ARHGAP15, ARHGDIB, ARHGEF33, ARSH, ASMTL, ASTL, ASXL1, ATAT1, ATP10A, ATP1A2, ATP6V0A1, ATP8B4, B4GALT1, BAG3, BCL10, BCL2A1, BGLAP, BMI1, BNC1, BRCC3, BRSK2, BSN, BTBD3, BTBD9, C17orf75, C19orf44, C1QA, C1QB, C1QC, C20orf96, C2CD5, CAPN10, CAPRIN2, CARD6, CASP1, CBY2, CCDC138, CCDC150, CCDC152, CCDC169, CCDC77, CCDC91, CCNA1, CCNJL, CCR1, CCR3, CCR5, CCRL2, CD180, CD300A, CD37, CD44, CD58, CD74, CD86, CD99, CDC50B, CEMIP2, CEP43, CFH, CHRNA3, CHRNA5, CHRNB4, CHRNE, CIC, CIITA, CKB, CLDN19, CLIP3, CLK2, CLSTN3, CMPK1, CNIH1, CNTD1, CNTN5, CNTNAP3, COL9A1, COL9A2, COPG2, CORO1A, CPAMD8, CPB2, CRNKL1, CROCC, CRYBB1, CSF2RA, CSRNP3, CTSH, CUL7, CYP24A1, DAB2, DBI, DCAF12L2, DCTN2, DCUN1D3, DDX25, DFFA, DHRSX, DHX33, DHX57, DIS3L, DMC1, DMKN, DNMT3A, DPYD, DRC11, DRC8, DUSP15, DVL2, DZANK1, ECRG4, EHD1, EIF1AX, EIF2B1, EIF2S3, ELAVL3, ELL2, ELMO1, ELP4, EMB, EMC7, EMID1, EPC1, EPN2, ERAL1, ERG, ERP44, ETFA, ETS1, EVI2B, EXOSC10, EYA4, FAM111B, FAM117B, FAM124A, FAM221A, FAM222B, FBL, FBN3, FBP1, FCER1G, FCGR1A, FCGR2A, FCGR3A, FFAR4, FGF17, FHIP1B, FIGN, FKBP1B, FLVCR2, FTH1, FUT2, FUT4, GAL3ST3, GAPT, GATAD2B, GCK, GDF11, GEMIN8, GIMAP2, GIMAP4, GJB2, GJB7, GNA15, GNGT1, GON4L, GPR141, GPR65, GTF2H4, GTF2IRD1, HAMP, HAVCR2, HBEGF, HCCS, HFM1, HIF3A, HLA-DMA, HLA-DPA1, HLA-DPB1, HLA-DQA1, HLA-DRA, HLA-DRB1, HLA-DRB5, HP, HPRT1, HSD3B7, HSDL1, HSPBAP1, HTATIP2, HUNK, IDH2, IDH3A, IER5, IFI16, IFITM1, IFT172, IFT88, IGFALS, IL13RA1, IL17RA, IL2RB, IMPG2, INHBE, INPP5D, INSIG1, INTU, IQCN, IQGAP1, ISM2, ITGB2, ITGB6, KALRN, KATNA1, KAZALD1, KBTBD8, KCND1, KCNIP3, KDM1A, KDM5B, KIAA0930, KIF1A, KIF1B, KLC4, KLHL12, KLRF1, KYNU, LACTB, LAIR1, LAP3, LAT2, LCN12, LCN2, LDHA, LENG9, LGALS7B, LHFPL2, LIN28B, LINGO3, LMF2, LMO3, LMTK3, LNP1, LPAR6, LPXN, LRG1, LRP6, LRRC25, LSP1, LST1, LTBP4, LTV1, LY6E, LY96, LYN, LYNX1, LYSMD2, MAGT1, MEX3A, MID2, MLKL, MNDA, MPL, MPP1, MROH2A, MSL1, MSN, MST1, MTFMT, MVP, MYH7B, MYL6B, MYO15A, MYO5A, MYOM3, MYT1, NAPB, NEK3, NIBAN2, NINJ1, NINL, NIPA1, NIPAL2, NKAIN4, NKRF, NKX3-1, NKX6-1, NNMT, NOD2, NRCAM, NRP2, NSUN6, NT5E, NUP133, OBSCN, OGFRL1, OLR1, OSCAR, OSMR, OSTF1, P2RY6, PAF1, PAG1, PAM, PAPPA2, PAQR6, PARP16, PBX1, PBX2, PCED1B, PDCD7, PDCL2, PDZD2, PDZD7, PDZK1IP1, PGRMC1, PHC1, PLA2G4F, PLAAT4, PLCL2, PLEK, PLEKHG1, PLEKHG4, PML, PNMT, PNPLA4, POGZ, POLA1, POLR3F, PPARG, PPIB, PPP1R9A, PRDM11, PRKCE, PRKCH, PRPF40B, PRPS2, PRPSAP2, PSEN2, PSMA6, PSMB10, PSTPIP2, PTGFR, PTH2R, PYCARD, PYGB, QNG1, QPCT, RAB11A, RAB11FIP4, RAB27A, RAB9A, RAC2, RAD17, RAD52, RAPSN, RASL11A, RBM39, RCAN3, RCOR3, REPS1, RFTN1, RGS9, RHBDL2, RHOH, RHOT1, RHOV, RIN1, RIN3, RMDN3, RMND1, RNASE6, RND2, RNF113A, RNF2, RPAIN, RPS27L, RPS6KA4, RTN4RL1, RUNX1, S100A9, SAA1, SAA2, SAMD4B, SARNP, SAT1, SEC61A2, SECTM1, SELL, SEMA6C, SERPINA1, SETDB1, SFMBT2, SFSWAP, SFXN1, SGPP1, SHCBP1, SIRPA, SIRT4, SKAP2, SLC15A3, SLC16A12, SLC16A8, SLC25A13, SLC25A33, SLC25A5, SLC28A3, SLC29A1, SLC39A11, SLC39A5, SLC3A2, SLC46A2, SLC46A3, SLC4A5, SLCO1A2, SLCO4A1, SMAD6, SMAP2, SMARCD1, SMYD5, SNRPA1, SNX20, SPATC1L, SPI1, SPPL3, ST3GAL1, STARD3, STEAP4, STIP1, STK17B, STK32B, STK33, STS, STX1A, SUPT5H, SURF4, SWT1, SYAP1, SYNGR2, SYT15, SYT7, TACC1, TADA2A, TARBP2, TAS1R1, TCAP, TCEAL8, TCTN2, TFAP2C, TFPI2, TGFBI, THBS3, THEM6, THNSL1, TIA1, TIMM50, TIPE2, TIPE3, TLR1, TLR6, TLR7, TMEM120B, TMEM132B, TMEM229B, TMEM52B, TMEM71, TMIGD2, TMX1, TNFSF13B, TNIP3, TNNI1, TP53I11, TPM1, TPRN, TPST2, TRDMT1, TREM2, TRIM14, TRIM22, TRMT2B, TTC9, TTLL9, TUBGCP5, TYROBP, UBASH3B, UBE4B, UBQLN4, UGT2B17, UNC93B1, USP49, USP5, VDR, VNN1, VNN2, VPS33A, VSTM1, WDFY2, WDR19, WDR27, WDR35, WDR59, WDR87, WNT7B, YIPF4, YJU2B, ZBED3, ZBTB12, ZDHHC24, ZIC4, ZNF10, ZNF133, ZNF33A, ZNF496, ZNF512, ZNF529, ZNF571, ZNF605, ZNF607, ZNF608, ZNF678, ZNF683, ZNF692, ZNF827, ZNF891

Column: 41467_2024_50137_MOESM4_ESM.xlsx-Table_10-ligand
Genes (89): ADGRE5, ANGPT2, ANGPTL1, ANXA1, APP, BMP6, BMP7, C3, CADM1, CD22, CD46, CD99, CDH1, CDH2, CNTN1, COL1A1, COL1A2, COL4A1, COL4A2, COL4A5, COL6A1, COL6A2, COL6A3, COL9A1, DSC2, EFNA5, EFNB2, F11R, FN1, GAS6, GDF11, GRN, HLA-DMB, HLA-DPA1, HLA-DPB1, HLA-DQA1, HLA-DQB1, HLA-DRA, HLA-DRB1, HLA-DRB5, HSPG2, IGF1, IL16, IL34, JAG1, LAMA1, LAMA2, LAMA3, LAMA4, LAMA5, LAMB1, LAMB3, LAMC1, LAMC2, LRRC4C, MDK, MIF, MPZL1, NAMPT, NCAM1, NECTIN3, NEGR1, NRG1, NRG2, NRG3, NRG4, NRXN3, PDGFD, PECAM1, POSTN, PRSS2, PTPRC, PTPRM, SEMA3A, SEMA3C, SEMA3E, SEMA3F, SEMA4D, SPP1, TGFA, TGFB1, TGFB2, THBS1, THBS2, THBS3, VEGFA, VEGFC, WNT5B, WNT7A

Column: 41467_2024_50137_MOESM4_ESM.xlsx-Table_10-receptor
Genes (60): ACKR3, ALK, AXL, CADM1, CD22, CD4, CD44, CD47, CD55, CD74, CD99, CD99L2, CDH1, CDH2, CSF1R, DAG1, DSG2, EGFR, EPHA4, EPHB1, EPHB2, ERBB3, ERBB4, F11R, FGFR1, FLT1, FPR1, FZD3, FZD6, GP6, IGF1R, INSR, JAG1, KDR, LRP1, MERTK, MPZL1, NCAM1, NECTIN2, NEGR1, NLGN1, NOTCH1, NOTCH2, NOTCH3, NOTCH4, NRCAM, NTNG1, NUCLEOLIN, PARD3, PDGFRB, PECAM1, PILRA, PLXNB1, PLXNB2, PLXND1, PTPRC, PTPRM, SDC4, SORT1, SV2C

Column: 41467_2024_50137_MOESM6_ESM.xlsx-Figure_1b-Figure_1b
Genes (9): CIITA, HLA-DMA, HLA-DMB, HLA-DPA1, HLA-DPB1, HLA-DQA1, HLA-DRA, HLA-DRB1, HLA-DRB5

Column: 41467_2024_50137_MOESM6_ESM.xlsx-Supplementary_figure_1c-Supplementary_figure_1c
Genes (474): AARS2, ABCC10, ABCF1, ABHD16A, ABT1, ACOT13, ADGRF1, ADGRF4, ADGRF5, ADTRP, AGER, AGPAT1, AIF1, ALDH5A1, ANKS1A, APOM, ARMC12, ATAT1, ATF6B, ATP6V1G2, ATXN1, B3GALT4, BAG2, BAG6, BAK1, BEND6, BICRAL, BLOC1S5, BLTP3A, BMP6, BPHL, BRD2, BRPF3, BTBD9, BTN2A1, BTN2A2, BTN3A1, BTN3A2, BTN3A3, BYSL, C2, C4A, C4B, C6orf132, C6orf136, C6orf141, C6orf15, C6orf47, C6orf52, C6orf62, C6orf89, CAGE1, CAP2, CAPN11, CARMIL1, CCDC167, CCHCR1, CCND3, CD2AP, CD83, CDC5L, CDKAL1, CDKN1A, CDYL, CENPQ, CFB, CILK1, CLIC1, CLIC5, CLPSL1, CLPSL2, CMTR1, CNPY3, COL11A2, COL21A1, CPNE5, CRIP3, CRISP3, CSNK2B, CUL7, CUL9, CUTA, CYP21A2, CYP39A1, DAAM2, DAXX, DCDC2, DDAH2, DDR1, DDX39B, DEF6, DEK, DHX16, DLK2, DNAH8, DNPH1, DRC5, DSP, DST, DTNBP1, DUSP22, DXO, E2F3, ECI2, EDN1, EEF1E1, EFHC1, EGFL8, EHMT2, ELOVL2, ELOVL5, ENPP4, ENPP5, ETV7, EXOC2, F13A1, FAM50B, FAM8A1, FANCE, FARS2, FBXO9, FGD2, FKBP5, FKBPL, FLOT1, FOXC1, FOXF2, FOXP4, FOXQ1, FRS3, GABBR1, GCLC, GCNT2, GFOD1, GLO1, GLP1R, GMDS, GMNN, GMPR, GNL1, GNMT, GPANK1, GPLD1, GPSM3, GRM4, GSTA1, GSTA2, GSTA4, GTF2H4, GTPBP2, GUCA1B, H1-2, H1-3, H1-4, H1-5, H2AC11, H2AC13, H2AC15, H2AC17, H2AC6, H2AC8, H2BC11, H2BC12, H2BC13, H2BC15, H2BC17, H2BC5, H2BC9, H3C1, H3C10, H3C12, H3C2, H3C3, H3C4, H3C6, H3C7, H3C8, H4C11, H4C12, H4C3, H4C4, H4C5, H4C8, H4C9, HFE, HIVEP1, HLA-A, HLA-B, HLA-C, HLA-DMA, HLA-DMB, HLA-DOA, HLA-DOB, HLA-DPA1, HLA-DPB1, HLA-DQA1, HLA-DQA2, HLA-DQB1, HLA-DQB2, HLA-DRA, HLA-DRB1, HLA-DRB5, HLA-E, HLA-F, HLA-G, HMGA1, HMGCLL1, HMGN4, HSD17B8, HSP90AB1, HSPA1A, HSPA1B, HSPA1L, HUS1B, ID4, IER3, ILRUN, IP6K3, IRF4, ITPR3, JARID2, KCNK17, KCNK5, KCTD20, KDM1B, KIAA0319, KIAA1586, KIF13A, KIF6, KIFC1, KLC4, KLHDC3, KLHL31, LEMD2, LRRC1, LRRC73, LSM2, LST1, LTA, LTB, LY6G5B, LY6G5C, LY6G6C, LY86, LYRM4, MAD2L1BP, MAK, MAPK13, MAPK14, MBOAT1, MCM3, MCUR1, MDC1, MDFI, MDGA1, MEA1, MED20, MICA, MICB, MLIP, MMUT, MOCS1, MPIG6B, MRPL14, MRPL2, MRPS10, MRPS18A, MRPS18B, MRS2, MSH5, MTCH1, MYLIP, MYLK4, NCR3, NEDD9, NELFE, NEU1, NFKBIE, NFKBIL1, NFYA, NHLRC1, NKAPL, NOL7, NOTCH4, NQO2, NRM, NRN1, NUDT3, NUP153, OARD1, OR2B6, PACSIN1, PAK1IP1, PAQR8, PBX2, PEX39, PEX6, PFDN6, PGBD1, PHACTR1, PHF1, PI16, PIM1, PKHD1, PLA2G7, POLH, POLR1C, POLR1H, POU5F1, PPARD, PPIL1, PPP1R10, PPP1R11, PPP1R18, PPP1R3G, PPP2R5D, PPT2, PRICKLE4, PRP4K, PRPH2, PRR3, PRRC2A, PRRT1, PRSS16, PSMB8, PSMB9, PSMG4, PSORS1C1, PSORS1C2, PTCHD4, PTCRA, PTK7, PXDC1, RAB23, RANBP9, RBM24, RCAN2, RGL2, RING1, RIOK1, RIPK1, RIPOR2, RNF144B, RNF182, RNF39, RNF5, RNF8, RPL10A, RPL7L1, RPP21, RPP40, RPS10, RPS10-NUDT3, RPS18, RREB1, RRP36, RSPH9, RUNX2, RXRB, SACK1B, SAPCD1, SAYSD1, SCAND3, SCUBE3, SERPINB1, SERPINB6, SERPINB9, SIRT5, SKIC2, SLC22A23, SLC25A27, SLC26A8, SLC29A1, SLC35B2, SLC35B3, SLC39A7, SLC44A4, SMIM13, SMIM29, SNRNP48, SNRPC, SOX4, SPDEF, SRF, SRPK1, SRSF3, SSR1, STK38, STMND1, SUPT3H, SYCP2L, SYNGAP1, TAF11, TAF8, TAP1, TAP2, TAPBP, TBC1D22B, TBC1D7, TBCC, TCF19, TCP11, TDP2, TDRD6, TEAD3, TFAP2A, TFEB, TJAP1, TMEM14A, TMEM14B, TMEM14C, TMEM151B, TMEM170B, TMEM217, TMEM63B, TNF, TNFRSF21, TNXB, TPMT, TRAM2, TREM1, TREM2, TREML1, TREML2, TRERF1, TRIM10, TRIM15, TRIM26, TRIM27, TRIM31, TRIM38, TRIM39, TTBK1, TUBB, TUBB2A, TUBB2B, TULP1, TXNDC5, UBD, UBR2, UNC5CL, UQCC2, USP49, VARS1, VARS2, VEGFA, VPS52, VWA7, WDR46, WHR1, WRNIP1, XPO5, YIPF3, ZBTB12, ZBTB22, ZBTB9, ZFAND3, ZFP57, ZKSCAN3, ZKSCAN4, ZKSCAN8, ZNF165, ZNF184, ZNF311, ZNF318, ZNF322, ZNF391, ZNF451, ZNF76, ZSCAN12, ZSCAN16, ZSCAN23, ZSCAN31, ZSCAN9

Column: 41467_2024_50137_MOESM6_ESM.xlsx-Supplementary_figure_2a_b_d-Unnamed_1
Genes (10): CIITA, HLA-DMA, HLA-DMB, HLA-DPA1, HLA-DPB1, HLA-DQA1, HLA-DRA, HLA-DRB1, HLA-DRB5, IRF1
